Paper: PMC5003027
Source: Rummagene, which extracts columns of genes from supplementary tables. Genes are given as human symbols even where the study used another organism, and not in the table's order.

Column: mp20166x15.xls-Sheet1-Supplementary_Table_7_Antibodies_used_for_Western_Blots
Caption: Click here for additional data file
Genes (7): DDC, GAPDH, MAOA, SLC6A4, TPH1, TPH2, TSPAN5
